Source: Rummagene, which extracts columns of genes from supplementary tables. Genes are given as human symbols even where the study used another organism, and not in the table's order.

Genes (216): COL22A1 TCEAL2 MYH11 SNCAIP PGM5 HFE HS3ST3A1 SLC24A3 MSMB ZNF185 TFF3 PALLD DUOXA1 DPT CYP4B1 TRIP6 TGFB1I1 OXER1 ACACB WFDC2 LMOD1 PDLIM1 CCK RAB34 CD40 CYP27A1 HOXD10 SCNN1A HLA-A MYOF STOX2 CFTR SMTN PDK4 LTF CTSS DUSP5 AHNAK2 ADAMTS1 SELE CFB ACTA2 CHST3 COL17A1 GBP2 ANGPT1 AVPI1 GAS1 NTN4 EHD2 HSPB6 NTF4 CPAMD8 RUNX3 ITGA5 CRISPLD2 VSIG2 ETS2 PRICKLE2 COL7A1 CEACAM1 CCND2 HSPB8 WFDC1 TGFB3 CTSB ANKRD35 PROK1 GPX3 ADCY5 MSN TMEM106A TFCP2L1 FOSL1 C1S PIGR SERPINB1 FLNC OLFML3 RHOB OLFM4 SLPI CLDN1 ZFP36 EFEMP1 EGR1 MRGPRF COL4A6 PCDH7 LGALS3BP CLIC6 EDNRA PRKCB FLNA ANPEP SERPINF1 ISL1 TMSB15A RASL12 BIRC3 GJB1 FOXC1 AHR ARHGAP23 RLN1 TF CAV1 DSC3 TPM2 CSRP1 IFITM2 SPON1 PTGS2 TRIM29 CEBPD SCNN1G KCTD14 EPAS1 PLEK PAGE4 COL6A1 GSTP1 PTGIS AOX1 DPYSL3 CNN1 CHST15 CFD KIAA1210 NEFH DUSP1 ANXA2 S100A6 KCNMB1 CPXM1 SNAI2 MUC20 DES CES1 S100A16 ROR2 FAM107A SYNM SERPING1 SYNPO2 TNC ATOH8 MASP1 LCN2 EHBP1L1 CXCL2 SMOC1 TP63 APOL1 RARRES1 CPA6 CLDN5 ATF3 GABRP STOM IGFBP4 ACTG2 CYP3A5 FLRT3 PCP4L1 NAV2 KRT14 PCP4 SCARA3 KRT13 IL7R PTGDS WAS KRT15 FHL1 ARL4D C7 SLC16A5 SORBS1 EFS TAGLN SLC14A1 SERPINF2 MEIS2 PLCH2 NCOA7 MYL9 MYLK NGFR RND3 TNS1 CD177 GJA1 AOC3 FOSB SLC2A5 SRD5A2 PI16 NEXN LIMS2 SERPINB5 FBLN1 EFEMP2 SCRN1 ABCC3 MUC4 ATP2B4 CLIP3 KRT5 TGFBR3 GGT6 GSTM5 RARRES2 CX3CL1 DLX1 PRDM8
Column: Table3.XLS-TABLE_S2-id
Caption: Click here for additional data file

Genes (5): SRD5A2 COL22A1 PTGS2 IL7R ZNF185
Column: Table2.XLSX-Sheet1-Unnamed_0
Caption: Click here for additional data file

Genes (7): CLDN1 IL7R SRD5A2 COL22A1 PTGS2 AOX1 ZNF185
Column: Table1.XLSX-Sheet1-id
Caption: Click here for additional data file

Paper: PMC9259891
